Paper: PMC11932674
Source: Rummagene, which extracts columns of genes from supplementary tables. Genes are given as human symbols even where the study used another organism, and not in the table's order.

Column: main.nxml-Table_1-Gene_Symbol
Genes (17): MYH1, FABP1, DES, DKK3, FABP3, PTGS1, AGTR2, UBE2B, ADSL, MYPN, HDAC1, MSTN, DGAT2, KIF1C, MYF6, MYOD1, MYF5
